Source: Rummagene, which extracts columns of genes from supplementary tables. Genes are given as human symbols even where the study used another organism, and not in the table's order.

Genes (6): EGR1 EGR2 PAX6 RARA RXRA SP1
Column: 41598_2021_93561_MOESM1_ESM.docx-1-Unnamed_0
Caption: we applied X-ray film exposure. The full-length blot images are represented in Supplementary Fig. **S1**  Supplementary Information

Paper: PMC8266896
